Paper: PMC11807202
Gene lists read by software from the paper's tables and supplementary files (Rummagene). Names were converted to human gene symbols, whatever the organism studied; row order is not kept.

Column: 41598_2025_Article_89246.nxml-Table_1-Gene; 41598_2025_Article_89246.nxml-Table_1-Ensemeble_ID
Genes (17): CASP6, DMP1, NFKB1, PLA2G12A, AFF1, CFI, MANBA, HSD17B13, HSD17B11, IBSP, ZNF385B, C4orf36, NUDT9, PTPN13, WWC2, EGF, KLHL8

Column: 41598_2025_Article_89246.nxml-Table_2-Gene
Genes (11): AFF1, KLHL8, ZNF385B, HSD17B11, PLA2G12A, PTPN13, EGF, CASP6, HSD17B13, CFI, C4orf36

Column: 41598_2025_89246_MOESM1_ESM.xlsx-Sheet1-Table_S1_Single-tissue_TWAS_results_analysed_using_FUSION; 41598_2025_89246_MOESM1_ESM.xlsx-Sheet1-Unnamed_20
Genes (146): LRCH4, NT5DC1, ANKLE1, GAR1, B3GLCT, FAM24A, KLHL8, TGFB1, SPTBN5, EHD4, CYP1A1, CHRNA3, CFHR1, UBQLNL, C10orf88, CPNE2, PTGDS, TMEM143, CFAP44, DPH1, SLC26A9, ZNF793, RPS10, CETP, SLC25A47, ADAMTS7, ANO7, NPPB, SLC17A4, ADAMTS1, BORA, ZNF569, PACSIN2, H2BC1, FAM24B, PLA2G12A, ADAM19, ZNF875, CFLAR, MST1, ADAMTS9, CFHR4, ADAM10, TTLL1, TNFRSF10A, LOXL1, ZBTB41, TES, EXOC3L2, RPP25, BLOC1S1, CFDP1, RO60, DOK4, ZFP1, CCDC61, CNTN1, BCAR1, TSPYL4, GABRG3, POLG, GFOD2, DCAF4, ZNF568, ATE1, WARS1, CLCN6, HSD17B13, BAIAP3, ARMS2, GPR108, SLC35G2, WDR89, CUL1, BTBD16, CUZD1, IKZF5, PROCR, DMBT1, ODAD1, TRIM38, KCNT2, CASP6, DPF3, ABHD8, AFF1, ALDH1A2, PTPN13, CFI, CFHR3, EDEM2, LIPC, PLEKHA1, MOB3C, CFH, APOE, ZNF527, ZNF790, SRPK2, ACO1, MATCAP1, NEK7, NLRC5, KMT2E, GOLGA6A, HSD17B11, TACC2, HTRA1, ZBTB38, MFN2, RDH5, FARP2, ZNF383, IL20RB, RHCG, NSMCE4A, BABAM1, EGF, EDC3, ZNF93, NECTIN2, DSE, FNTB, ZNF571, RMP64, RPL27A, ZNF540, IMPG2, GANAB, KLC3, WDR25, C4orf36, KIAA2013, PAPLN, DCBLD1, LMAN2L, LHX9, C1QTNF9B, FRK, RLBP1, MCUB, MED10, C1orf53, SGPP1, CRB1, ZNF385B

Column: 41598_2025_89246_MOESM1_ESM.xlsx-Sheet2-Unnamed_1
Genes (8): HSD17B13, CASP6, PTPN13, HSD17B11, AFF1, ZNF385B, PLA2G12A, C4orf36

Column: 41598_2025_89246_MOESM1_ESM.xlsx-Sheet3-Table_S3_Results_of_MAGMA_analysis
Genes (206): ZNF569, HTRA1, CFH, SLC2A7, LY6G6F-LY6G6D, PRR14L, ZBTB41, HSPH1, FBXO24, ABHD8, ZSCAN9, SLC17A4, OR2J2, LIPC, LTA, RAD51B, CKM, C1orf53, ZNF875, MTHFR, MUCL3, SFTA2, MYPOP, CFHR1, MICB, C4orf36, FAM24B, C10orf120, CETP, EGFL8, PBX2, ZKSCAN4, ZNF101, CFHR5, CD70, GPR108, CPXM2, ARMS2, IL20RB, LAMC2, ACADSB, SGPP1, AGFG2, CHRNB4, MCUB, CFHR4, KMT2E, HMX3, PPT2, MUC21, DEPDC5, CLIC1, FAM187B, PTPRC, PSORS1C2, LMAN1L, F13B, SLC16A1, HSPA1A, NFKBIL1, ZNF527, H2BC1, ZBTB12, PLA2G12A, LOXL1, HLA-DQA1, MCCD1, KCNT2, PSMB8, ZNF311, ALDH1A2, HLA-A, COL10A1, ABHD16A, BAG6, RGR, TNXB, BTBD16, SRPK2, DXO, PRRT1, TRIP10, ATE1, RNF5, NEK7, NR5A2, RLBP1, NT5DC1, LRRC71, AFF1, KLHL8, PRRC2A, C3, CSNK2B, DMBT1, CFDP1, CDSN, DDAH2, ABHD2, WDR89, NOTCH4, PAPLN, BABAM1, WDR25, MOB3C, C10orf88, CSK, COL4A3, TNFSF14, CFI, HLA-DQB1, LRCH4, WARS1, ZNF793, RDH5, GPR26, AGER, MARK4, PEAR1, VARS1, CASP6, APOE, FGFR2, CYP1A2, HLA-C, TSBP1, SLC44A4, DENND1B, SCAMP2, NELFE, ZBTB38, DDX25, APOC1, PSORS1C1, SLC17A1, FAM24A, ASPM, PSMB9, ZNF570, CRB1, LY6G5B, LSM2, C2, CLCN6, ZNF254, WHR1, MANBA, MKNK1, USHBP1, CYP21A2, TSPYL4, CETN3, LGMN, TOMM40, ZNF114, TESK2, SKIC2, CFHR2, CFHR3, UPF2, SAPCD1, ATP6V1G2, PLEKHH1, TRIM31, ZNF281, GPSM3, VWA7, EHMT2, SLC25A47, IKZF5, HSPA1L, MUC22, H2AC1, AIF1, DDX39B, DUS2, HSD17B13, ATP6V1G3, APOM, DDR1, SMAD3, KPNA4, ATF6B, GPANK1, NFIC, C6orf47, CFB, TACC2, EIF5A2, CFD, LY6G6F, MBP, PLEKHA1, CCDC33, NEU1, LHX9, KLC3, PDGFB, LY6G5C, MSH5, AGPAT1, PPP1R18, CUZD1, RELN, ADAMTS7, FKBPL

Column: 41598_2025_89246_MOESM1_ESM.xlsx-Sheet3-Unnamed_1
Genes (207): CUZD1, H4C5, HSPH1, WDR89, MBP, ZNF875, WHR1, LGMN, MUC21, C4orf36, APOM, AIF1, PLEKHA1, HSPA1L, TRIM31, CLCN6, ATP6V1G2, RELN, PPP1R18, MICB, PAPLN, SMAD3, MYPOP, KLC3, C2, DDR1, ABHD16A, ATF6B, CYP1A2, C1orf53, CFHR2, CFB, CFHR1, TRIP10, CYP21A2, SLC16A1, LHX9, ZBTB41, NT5DC1, ATE1, LOXL1, MTHFR, PSORS1C1, LTA, EIF5A2, EGFL8, AGFG2, PRRT1, DDAH2, ZBTB12, TACC2, LY6G5C, ALDH1A2, HLA-DQB1, TAP2, MOB3C, ASPM, PPT2, KPNA4, SKIC2, WARS1, SRPK2, GPSM3, RGR, HSPA1A, TSBP1, TESK2, NEK7, AGER, PSMB9, PDGFB, CCDC33, MARK4, VARS1, IKZF5, USHBP1, NFIC, KCNT2, GPR26, DMBT1, NFKBIL1, APOC1, DENND1B, HLA-C, DDX39B, KMT2E, H2BC1, MUC22, ABHD2, BAG6, ABHD8, COL10A1, PEAR1, NOTCH4, F13B, MKNK1, UPF2, ZNF793, HMX3, PSMB8, RDH5, C10orf88, ACADSB, ZKSCAN4, NR5A2, WDR25, LY6G5B, PTPRC, ZBTB38, ZNF254, ZNF101, CDSN, TOMM40, COL4A3, GPANK1, AFF1, CD70, LY6G6F, CFI, ZNF570, ZNF569, PRRC2A, DDX25, LRCH4, NEU1, PSORS1C2, CRB1, SAPCD1, DXO, H2AC1, PBX2, RNF5, MANBA, ADAMTS7, C10orf120, CSNK2B, SLC25A47, PLA2G12A, TNFSF14, CETP, PRR14L, CLIC1, TNXB, SCAMP2, LMAN1L, CKM, HSD17B13, C6orf47, SLC2A7, CFHR5, MUCL3, CASP6, RAD51B, HLA-A, MSH5, SLC17A1, ZNF281, CSK, CPXM2, SGPP1, CHRNB4, LAMC2, MCCD1, CFD, TSPYL4, LSM2, CFHR4, LIPC, HLA-DQA1, SLC17A4, FBXO24, ZNF527, DUS2, ZNF311, VWA7, CFH, ATP6V1G3, ARMS2, HTRA1, DEPDC5, IL20RB, FGFR2, LRRC71, APOE, ZSCAN9, CETN3, SLC44A4, ZNF114, MCUB, BABAM1, NELFE, CFHR3, FKBPL, EHMT2, FAM187B, FAM24A, FAM24B, BTBD16, OR2J2, SFTA2, GPR108, CFDP1, RLBP1, AGPAT1, C3, KLHL8, PLEKHH1
